Paper: PMC5216374
Source: Rummagene, which extracts columns of genes from supplementary tables. Genes are given as human symbols even where the study used another organism, and not in the table's order.

Column: srep39692.nxml--Gene_Symbol
Caption: 24 proteins were detected with the highest confidence in 3/3 biological experiments using HEK293T (**Table 2**)  Top 70 proteins that co-immunoprecipitated with TRIM14 in HEK293T cells3TRIM14PRKDCHUWE1SEC16ACADUBR5MAGED1DNAJA2MAGED2GCN1L1SQSTM1EPRSPPP6R1PSMA1HAX1KIAA1524STUB1RUVBL2PSMD4PJA1SMC4AKAP12PDCD5NAP1L4ADRM1AKAP8LAIFM1DNAJC7TUBB8IGBP1CT45A5TUBB2AGBF1DNAJB1HEATR6SMC2PPP6R3PSMA7PFDN2LARP4BPSMC6TUBB4AFANCIPDXDC1PRPF8SAMHD1PUM1SKP1CDC42EP1TUBB6IRAK1MARSARHGEF2BAG2CLPBANP32ARCN1CSRP2HSPA4LSEC13RPAP1PSMD6MZT2APSMA2RNF126TUBA1CDDB1POLD3PSME3PSMA4FAM96B
Genes (70): SEC13, ADRM1, SEC16A, DNAJA2, PJA1, TUBB8, TRIM14, GCN1, PRPF8, DDB1, DNAJC7, RUVBL2, TUBB6, SMC4, AIFM1, PSMA7, PSMA2, CLPB, IGBP1, PUM1, CAD, PSMD4, NAP1L4, TUBB2A, PSMA1, AKAP12, GBF1, MAGED1, ANP32A, HSPA4L, SMC2, CDC42EP1, PFDN2, PRKDC, PSMC6, IRAK1, HAX1, CIAO2B, MAGED2, ARHGEF2, PDXDC1, TUBA1C, CT45A5, LARP4B, CIP2A, STUB1, HEATR6, TUBB4A, HUWE1, PPP6R3, SAMHD1, FANCI, EPRS1, BAG2, PSME3, RCN1, RPAP1, RNF126, MZT2A, PDCD5, AKAP8L, PSMA4, CSRP2, PPP6R1, SKP1, SQSTM1, UBR5, PSMD6, POLD3, DNAJB1
